Paper: PMC5355108 (part 2 of 4)
Source: Rummagene, which extracts columns of genes from supplementary tables. Genes are given as human symbols even where the study used another organism, and not in the table's order.

Column: oncotarget-08-13413-s004.xlsx-ADR-Exp_2-Gene_names
Caption: (Supplementary Table 2). The similar results were also obtained from OVCAR8 and NCI/ADR-RES cells (**Supplementary Tables 3**)
Genes (436): CTSL, CD47, LGMN, CELSR1, CD82, ATG9A, FAM171A1, ATP6V0E1, SEZ6L2, APLP2, ERBB2, CSPG4, ADGRL2, TMEM131, MILR1, FN1, LAMB1, SUMF1, EPHA2, SLC1A5, SLC8B1, CDH2, ACP2, ADAM9, CRELD2, SLC4A7, CNNM2, MGAT4B, OGN, PLXNA1, MICA, WFS1, CLDND1, EFNA5, COL12A1, IL36R, MME, SLC29A1, MCOLN1, PTPRD, ELFN2, IGF1R, OS9, GPC1, DKK3, ENG, CLU, SLC4A2, SPINT2, LAYN, DNASE2, CLMP, CADM1, BMP1, FAT4, LRRC4B, ATP6V0A1, CLCN2, BST1, ADAMTSL4, DCBLD1, ERBB3, RTN4R, P2RX4, SCAP, C1orf159, ERO1A, CADM4, HYAL2, MFGE8, PLXNA3, ATP6V0A2, POGLUT3, CNTNAP1, APMAP, FAM171A2, FAM234A, SEMA7A, TM2D3, ATP1B1, GBA1, NOP56, SLC44A2, PLXNB1, ANPEP, MPPE1, CTSC, LAMP3, ATP1B3, TSPAN9, BCAM, SEMA4B, F2R, PDIA3, ICAM1, EXT2, EGFR, LMBRD1, LAMC1, CPM, PPT1, CHST12, LRP1, ADAMTSL3, PLD3, PLXNB2, PEMT, S1PR1, FAP, B4GALT3, CPQ, TXNDC16, NCAM1, THBS3, CPZ, TMED9, RFNG, TMEM179B, NCSTN, SYPL1, SLC3A2, ERVMER34-1, ERO1B, CILP, TOR1B, PLBD2, COLGALT2, FBN1, LIPA, SERPINE2, GUSB, IKBIP, HGSNAT, FKBP14, IGSF3, AXL, TMEM106C, PLVAP, TSPAN4, PTPRJ, SLC1A4, EMP3, ZNF521, CACNA2D1, CALU, FGFR3, HSP90B1, MAN2B1, CRTAP, TSPAN13, SUN1, COL6A2, PBXIP1, TM9SF3, BTN2A1, GXYLT1, CPD, VASN, MELTF, SEMA3D, NTRK2, ELFN1, ADGRG6, FAM174B, VIPR1, MICB, MAN2A1, ADGRG2, DSG2, SLC46A1, IGFBP3, MCAM, ITGB5, PLBD1, PTPRM, SLC36A4, CHST4, IFNGR1, SV2A, PLPP1, MERTK, SMPDL3B, SLC11A2, TSPAN15, FSTL1, ITGA3, SLC12A9, MINPP1, LRP11, HSPG2, CPE, SLC9A7, CD63, TTYH3, LRP4, SLC12A2, PRSS23, NOTCH1, SPRING1, NEO1, PIGS, PSAP, CTSH, TXNDC11, WNT10B, CD274, TPBG, CD109, PODXL, NUP210, LGALS3BP, WNT5B, SEMA4C, FMOD, EPHB1, GLB1, IL6ST, CEMIP2, GLMP, PRKCSH, SSR2, ADAM17, SLC6A8, TSPAN3, HRH1, TXNDC15, MAN2B2, ABCB1, SORT1, EFNB3, HEG1, SLC39A6, IGF2R, CHST3, NAGLU, PPM1L, BSG, ASAH1, PLOD2, TM2D1, LNPEP, LY75, ANGPTL4, LAMA1, NRCAM, PLAUR, PCYOX1, NAGA, TNC, POGLUT2, CCDC126, ATRN, PRNP, L1CAM, CPVL, NBL1, PSG5, ARSB, PIEZO1, GALNT11, SUN2, B3GNT2, LY6K, CCDC80, TMTC3, ITGA1, PRCP, ITGA4, FAT1, CD44, PLOD1, LRP5, POMT2, GPR176, PTK7, SPPL2A, SEMA3F, GNS, B3GALT6, F3, CEACAM1, STT3A, SV2B, CREG1, STT3B, LAMP2, SERPINH1, PGAP6, LRRC8A, LAMA5, TMEM87A, SLC2A4, CREB3L2, TMEM9, ACVR2A, ENPP4, C11orf24, GLA, FGFRL1, CD70, RNF13, ECE1, GAA, RXYLT1, S1PR2, NOG, EFCAB14, HEXA, ITGB8, COL6A1, PNPLA6, HSPA13, SLC7A1, NRP1, CD55, GPR107, CANT1, SLC39A10, ATP6AP1, TPCN1, CTSD, PVR, CHST11, CHST6, PTGFRN, ADGRL1, SLC15A4, A4GALT, PODXL2, EFNB1, CD58, MRC2, ATP6V0E2, NT5E, TFRC, GRN, RYK, PTTG1IP, B4GALT6, CLN5, FKBP10, EXT1, NCLN, GOLM1, M6PR, CD59, ANTXR1, SLC2A13, HYOU1, SEMA3E, CD40, EMP1, F11R, MST1R, SERPING1, APLP1, MYORG, MSLN, PTPRF, ICOSLG, DSC2, OSMR, POGLUT1, TIMP1, ALPL, PLTP, TOR4A, FOLR1, BST2, ADAMTS3, RNF149, GLT8D1, IFNAR1, GNPTAB, HS2ST1, TTC17, MET, SLC6A15, FKRP, NCR3LG1, SCARB2, EMC1, PTPRS, BPNT2, P4HA1, SORCS2, CELSR3, CSF2RA, CHRDL1, CD276, PCDHA12, NAGPA, SCARF2, ALCAM, GGH, INSR, TMEM181, TOR1AIP2, ITGA6, ITGA5, FBN2, TFPI2, RCN1, EPHB2, SEMA3C, ROBO1, MGAT5, SLC43A3, TGFB1, LRP12, ICAM2, WNT5A, TSPAN6, CRIM1, SPPL2B, FGFR1, TMEM245, ITGB1, SLIT2, ST3GAL4, OSTM1, CTSV, CLCN5, EMB, SLC2A1, LAMP1, INHBB, TRHDE, NPC1, BTD, P3H1, SLC39A14, LAMA4, FRRS1, ITGAV, COCH

Column: oncotarget-08-13413-s004.xlsx-ADR-Exp_3-Gene_names
Caption: (Supplementary Table 2). The similar results were also obtained from OVCAR8 and NCI/ADR-RES cells (**Supplementary Tables 3**)
Genes (573): UGT8, DPP7, BST1, ERO1B, ATF6, NAGPA, MCOLN1, ITGA5, FAM174A, IL6ST, SSR1, MSLN, SV2B, PSAP, S1PR2, ELFN1, CNNM2, SLCO4C1, SLC39A10, CADM2, FNDC10, LAMC1, SLC39A6, ADGRL2, SLC22A5, ECM1, OSTM1, FBN2, CHST7, SLC12A2, TSPAN4, BCAM, SLC2A1, MET, SGCB, THBS1, HSP90B1, IKBIP, TMEM63C, CHPF2, HSPA13, FUCA1, SCAP, PLOD2, SHISA9, SLC46A1, GLA, TSPAN3, SEL1L3, CCDC80, MGAT4B, ACVR2A, PVR, PCDHGA3, TMTC3, EFNA5, APLP2, MST1R, CHST11, KIAA1549, FAS, OGFOD3, SERPING1, CTSF, GANAB, PRSS23, GALNS, LRP4, SPPL2A, NPC1, APP, PCYOX1, LTBP4, PCDHA12, SUSD5, SPINT2, POFUT3, SCARB2, SEMA7A, GPC3, TOR2A, SEMA3D, POMT2, FBN1, IGDCC4, TMED4, SIAE, DSG2, SEL1L, CD44, CHRDL1, SERPINH1, ELFN2, IL7R, ERO1A, MELTF, LIPA, GBA1, ITGA4, CELSR2, P3H1, LRIG2, DAG1, NAAA, PODXL, SEMA4D, SEMA3E, TTC17, ATP6AP1, PBXIP1, TFPI2, TM2D3, ERVMER34-1, FLT4, TXNDC15, PNPLA6, SUCO, GCNT1, CDH3, TFPI, TACSTD2, SLC2A13, HGSNAT, FAM171A1, TSPAN15, MBTPS1, MAN2A2, MICB, TMEM131, ITGA3, CLDND1, ICOSLG, BMP1, BSG, IL13RA1, LAMP2, EPCAM, GNPTAB, CRIM1, P3H2, CD276, CD151, CNTNAP1, LAMB1, RXYLT1, GGCX, APMAP, SYPL1, APLP1, BPNT2, WNT5B, PCDHA6, SLIT3, MCAM, HHIPL1, ABCC5, SLC43A3, ITFG1, LOX, SEMA4C, TMEM248, P2RX4, BTD, PODXL2, GGT7, SLC4A2, SLC2A4, LGMN, ADAM10, CADM4, CRTAP, CHST6, PLOD1, LRP1, CPM, CNNM4, LGALS3BP, MGAT5, LAMA4, UGGT2, TINAGL1, B4GALT3, SGCE, ANGPTL4, PTPRM, CPVL, SEMA3C, DNASE2, PIGS, CRELD2, LRP11, SEMA4B, FGFR1, TGFB1, AXL, ADAM19, MAN2A1, TNFRSF8, PIP, SLCO4A1, SERINC3, ADGRL1, ATP6V0A1, TMEM181, VIPR1, SPRING1, LSAMP, SDK1, SUN1, MILR1, LAYN, ROBO1, NEO1, WFS1, OS9, SLC4A7, PGAP6, LAMP1, CNNM3, ITGB8, ACP2, MME, HYAL2, IL17RA, ST3GAL4, LRRC8A, TSPAN9, RFNG, GLG1, PLXNB2, SLIT2, TMEM9, BMPR2, THBS3, FUCA2, LRPAP1, NTN1, FN1, TWSG1, EPHA2, COLGALT1, LAMB3, SLC6A17, PLVAP, WDR81, CTSL, HEXA, ATP1B3, SLC9A7, CD109, MEGF8, CPQ, CD59, CEMIP2, SMO, SLC12A7, HLA-B, TM2D1, EXT1, LPL, SLC11A2, ALCAM, GPC1, ATP6V0A2, PLXND1, PSG5, ITGA6, GNS, WNT5A, COL6A2, BST2, COCH, DNER, STIM1, CD63, STT3A, SLC26A2, ICAM2, LAMP3, TMEM179B, FAT1, PRNP, KIRREL1, ADGRG1, CLMP, EFNB1, IGSF1, SCARB1, JAG2, EPHB2, CD40, LNPEP, CD47, C1orf159, MICA, TLR3, B3GLCT, ITGA1, SORT1, SERPINE2, GXYLT1, LRP10, CTSD, CDH4, CD55, FZD9, RNF149, ITGAV, IL36R, LTBP2, EMP3, EXT2, NOG, LRP12, SUSD2, TMUB1, RCN1, TOR4A, L1CAM, BGN, ATP1B1, TXNDC16, MINPP1, CD70, PTPRS, MERTK, TFRC, PON2, SLC44A2, ENPP4, SLC15A4, ARSB, TXNDC11, GLT8D1, OSMR, TMEM245, TSPAN13, MRC2, ITGA2, HS6ST2, POGLUT2, EPHB1, CDC50A, TMEM106B, MYORG, ADAMTSL4, CHRNA5, LRRC15, LAMA1, CPA4, TSPAN6, GRN, NEGR1, CD58, ALPL, ENG, RPN2, EPHB3, NAGLU, FGFRL1, HLA-A, STT3B, DSC2, NOTCH1, CHST10, GOLM1, F2R, S1PR1, C11orf24, B4GALT5, LY75, POGLUT3, SSR2, ADAM9, CD82, SLC23A2, CELSR3, ATP6V0E1, IGFBPL1, CTSC, CD164, M6PR, SLC36A4, PTTG1IP, ATRN, NAGA, RNF13, CHSY1, SLC1A5, LY6K, CPD, CALU, ERBB2, SCARF2, ST6GALNAC4, POGLUT1, TSPAN31, FKBP9, PLBD1, TOR1B, FAP, PTGFRN, PTPRJ, IGSF3, EFNB3, PLD3, SLC1A4, CXADR, PTK7, TNR, LAMA5, SUN2, CD83, ADAM17, PPT1, SV2A, QSOX2, SUSD1, NUP210, TMED9, PON1, NOP56, SEZ6L2, PRCP, MRGPRF, CTSH, ICAM1, JKAMP, BSCL2, RYK, ASAH1, MAN2B2, ADAM15, C19orf38, PLBD2, SLCO3A1, CD46, CLN5, FKBP10, CEACAM1, NCSTN, PLAT, ACE, COLGALT2, SPPL2B, EMC1, SLITRK4, CDH2, CHST12, P4HTM, HYOU1, SLC6A8, LAMB2, EMP1, SMPDL3B, CTSA, PANX1, B3GNT2, VSIR, COL12A1, CCDC126, HLA-DRB1, CHST3, CREG1, CLCN2, FRRS1, GFRA1, CLPTM1, FSTL1, TNC, NEU1, PLOD3, FKBP14, GUSB, SLC29A1, ABCA3, ITGB1, ACTB, F3, PTPRD, MAN2B1, GLB1, IFNGR1, NECTIN1, HRH1, NCR3LG1, TPCN1, TTYH3, LDLR, IGSF8, ICAM5, INSR, BTN2A1, SLC7A1, TOR1A, PLTP, HPSE, PLAUR, NCAM2, TMEM67, SLC39A14, SUMF1, SIL1, SEMA3F, SLC12A5, CPE, PRKCSH, LRP5, FMOD, EGFR, MPZL1, SORCS2, ERBB3, SLC3A2, ITGB5, EFNB2, EOGT, IFNAR1, PIEZO1, PTPRF, PCDHGB5, CACNA2D1, PEMT, GAA, FKRP, IL31RA, HLA-C, ANTXR1, TPP1, MFGE8, FAM234A, GPR107, NT5E, NCLN, PSG9, GLMP, TIMP1, PTPRK, IGF2R, NECTIN3, IGFBP3, POFUT2, TM9SF3, COL6A1, DSC3, ECE1, CSF2RA, ANPEP, HEG1, ADGRG6, PLPP1, ARSD, CD274, VASN, TMEM87A, HSPG2, TPBG, DCBLD1, ADRA2C, ADCY9, LRP8, RTN4R, CSPG4, F11R, LMBRD1, EFCAB14, PLXNA1, GGH, P4HA1, CELSR1, IGF1R, FOLR1, ABCB1

Column: oncotarget-08-13413-s007.xlsx-glycopeptide-motif-1523-Gene_names
Caption: of 2 peptides containing deamidated Asn residues and satisfying the N-X-S/T/C sequon were identified (**Supplementary Table 6**)
Genes (721): MAN2B2, SLC12A2, CD59, SPRING1, CPVL, PTPRG, PLVAP, RCN1, CHST12, FAM171A2, DGCR2, ITGA3, EFNA5, CLPTM1L, SLC6A6, MBTPS1, SUSD2, ATP6AP1, SLC11A2, SYPL1, CREB3L2, LCAT, CTSB, SMPDL3B, COL2A1, ADAM10, SCAP, GPC1, MICB, ITGA5, NEO1, SLC15A4, FBLN1, PTPRF, BST1, SLC38A1, SLC22A5, ACVR2A, NRP1, PIGS, CEMIP2, SGCB, IGSF3, F3, FN1, DNASE2, CLPTM1, TWSG1, POFUT4, EPCAM, GDPD5, SLC1A5, LAMA5, TSPAN13, SUMF1, ABCC5, FUCA1, CLCN3, ITFG1, BGN, ITGA2, ALCAM, NAAA, RFNG, HLA-B, CRTAP, SSR1, GLA, SLITRK4, GNS, TMEM63A, HSP90B1, FAP, NOP56, SLC26A2, CHST6, GALNT1, ICAM2, PCDHA6, CHST10, PLPP3, QSOX2, ITGA4, CSPG5, SV2A, SIAE, BSG, TMTC3, PON2, CLU, ADGRG6, TM9SF3, SLC43A3, NAGLU, WNT5A, TOR2A, COLGALT2, EGFR, ATP6V0E1, MRC2, CLN3, EXT2, LSAMP, APMAP, TMEM67, RNF149, LNPEP, JAM2, RTN4R, LAMB2, SLC45A4, C1GALT1C1, SSR2, CD47, GLMP, PPT1, CD58, SULF2, NOTCH2, PRKCSH, OPCML, EPHB1, ADGRL2, TENM3, PCDH9, TMEM63C, GBA1, LRP11, CPE, ITGB1, LPL, ITGAV, RPN2, LRP8, ABCC1, RXYLT1, PTPRJ, ADORA2B, EXTL2, SLC12A5, IGSF8, IGFBP3, SLC3A2, ITGB2, CD151, DPYSL2, EPHB4, PANX1, SEMA3F, CHST3, PLAUR, P3H4, LRRC8A, GPR161, ST3GAL2, GXYLT1, ATP6V0A1, HYOU1, PTPRM, PLAU, IL6ST, NCAM2, ENPP1, TOR1B, RYK, CPD, TTYH3, IL27RA, P4HA1, TGOLN2, ST6GALNAC6, CD164, CD44, PLOD3, CCDC126, SLC35A5, GPR107, LAMB1, THBS2, HSPG2, PSG9, ALPL, TMEM181, LGALS3BP, NTN1, INHBB, SLCO4A1, GALNT18, PRG4, TGFBR2, PACC1, ANTXR1, PIGR, TXNDC16, PLXND1, FAM234A, LOX, FBN1, SLC39A6, IFNAR1, APLP2, NECTIN3, GLB1, NOTCH1, PKD2, LRRC15, TSPAN9, SLC6A9, STT3B, PTPRK, NPC2, MMP1, CNNM2, PLBD1, LDLR, FMOD, OS9, LAMA1, PLAT, CD83, NECTIN1, TPBG, HLA-C, SLC4A7, TOR4A, GRIA2, SERPINE2, P2RX4, HRH1, MAN2A1, TFPI2, TMED4, LRPAP1, CTSA, SORCS2, CEACAM1, CDH5, PLTP, NCR3LG1, IFNGR1, POFUT1, HEXA, ICAM1, LRP10, NDST2, FAT4, CORO1C, LRP12, FLT4, TMEM248, CDH4, ITGA6, STIM1, TMED9, RNF13, L1CAM, ABCB1, POGLUT1, ICAM5, ENG, MFAP5, SCARF2, DCBLD1, VSIG10, IL17RA, LAMP2, JKAMP, GPNMB, NPC1, LRRC8E, ITGB8, LY75, MYORG, POMT2, CRIM1, PODXL, NAGA, FAM174A, SLC9A7, FOLR1, ADAM19, RNF175, PTK7, STS, MASP1, ROBO1, MGAT5, SLC12A9, SEL1L, EFNB1, ELFN2, KIRREL1, MST1R, CHST7, GNPTAB, MGAT4B, FKRP, DSG2, CD109, PPIB, DSC2, GINM1, SELENON, WNT5B, FGFR3, CDH13, NCLN, CTSF, CTSC, PVR, DPP7, MICA, F11, CILP2, CTSD, BCAM, LMAN2, HLA-DRB1, CREB3, SEMA4D, GGT7, EFNB3, TYRO3, B3GLCT, SEMA7A, ACVR2B, ITGB3, SLC2A13, FLRT2, SPINT2, TFRC, CCDC80, ASAH1, CD46, SEMA4C, GPM6A, GNPTG, FKBP14, ESAM, GAPDH, FUCA2, SIL1, CLDND1, SLC8B1, COL6A2, PGAP6, ICOSLG, MILR1, CRELD2, IGDCC4, BPNT2, LMBRD1, IGF2R, ITGB5, LRP4, ALG9, AMIGO1, TMUB1, CPNE4, PIP, TIMP1, LY6K, TSPAN3, TMEM87B, PNPLA6, BMPR2, ADCY9, FGL2, COL6A1, SLC39A14, MAN2A2, B4GALT3, OGFOD3, ANO6, SLC6A17, CLCN2, ATP1A2, THBS1, EMP1, EOGT, S1PR5, PSAP, CLCN5, CNNM3, LRRC8B, MIA3, CADM4, NBL1, ACVR1, GREM1, OSTM1, ASPN, COL12A1, S1PR1, LAMP3, SEMA3E, ST6GALNAC4, HSPA13, ITGB4, EMC1, BTN2A1, TMEM106C, ABCA3, POGLUT3, EFNA4, GLT8D1, CDC50A, MME, PTTG1IP, TNFRSF8, IL7R, CADM2, PRSS21, SLC2A1, SPPL2B, TSPAN31, ECM1, CELSR1, ENTPD4, B3GNT2, PLXNA1, SCARB2, ANTXR2, S1PR3, SLCO3A1, GAA, HPSE, FBLN7, NID2, CILP, IL1RAP, IGF1R, SLC12A6, FGFR1, HS2ST1, LGMN, FSTL1, SUSD1, LPAR3, PCDHA5, PEMT, HMGCR, LIPA, LINGO1, CD40, GPR176, CD70, FGFRL1, ADAM9, SLC1A4, SRSF3, HGSNAT, FAT1, IGSF1, MERTK, SORT1, NT5E, EMP3, CD55, ANPEP, GOLM1, SIRPA, ARSB, TXNDC11, CD63, SLC4A2, ECE1, TMEM179B, EMC10, TFPI, PIEZO1, ITGA7, ATP1B1, QSOX1, ACE, YIPF3, CADM1, STT3A, NCAM1, ITPR1, LRRC4B, SEL1L3, MAML2, SGCE, GOLM2, ATP6V0A2, EPHA2, OSMR, DSC3, PON1, MFGE8, ADGRA3, TXNDC15, P3H2, LAMB3, ADAMTSL4, SLC29A1, HYAL2, TMEM219, B3GALT6, SDK1, GPR39, TM2D1, ST3GAL4, CREB3L1, TTC17, KITLG, SPPL2A, AGRN, SCARA3, CXADR, BSCL2, VSIR, FBN2, CSPG4, ADAM15, FKBP9, IL36R, LAMA4, GRN, CANT1, MINPP1, HLA-A, FUT4, ERO1B, CLMP, GLG1, EXT1, SERPINB7, SEZ6L2, SUN2, CHPF2, ELFN1, SLC44A2, FBLN2, LTBP4, CNTN1, NOG, GGH, ENPP4, BTD, TMEM106B, TMEM200B, EPHB3, TNC, SEMA4B, SLC23A2, PBXIP1, TNFRSF21, PLXNB2, GUSB, NPTXR, SLC39A10, CHRDL1, BST2, NDST1, SCARB1, MPZL1, EPHB2, CELSR2, POGLUT2, POFUT2, ADORA1, CDH2, CPZ, TSPAN6, ATG9A, C1orf159, MCAM, SLIT2, PRCP, FAM174B, PLA2G15, SLC6A8, TMEM245, MCOLN1, POFUT3, EMB, CHST11, PODXL2, SLC6A15, ERBB3, ACP2, TMEM9, NEU1, PTGFRN, TPP1, CREG1, F11R, ANGPTL6, ITGA1, CNTNAP1, FAM171A1, TSPAN15, ERBB2, LAYN, SEMA3D, FKBP10, S1PR2, TNFRSF1A, PCDH7, ACTG1, COL5A3, PRNP, CLEC1B, APP, B4GALT6, CSF2RA, FZD9, SCN1B, SV2B, PTPRA, DKK3, BDNF, CPM, MRGPRF, ENTPD7, GGT1, LRP1, COLGALT1, TM2D3, LAMC1, GALNS, NECTIN2, SUMF2, TOR1AIP2, ERVMER34-1, PCDHA12, CHST2, PLOD1, TSPAN4, SLC46A1, ANGPT1, C11orf24, ATF6, PTPRS, MAN2B1, CD82, INSR, SLC13A5, PLXNA3, TNR, GALNT11, TMEM87A, C19orf38, ATP1B3, BMP1, VASN, M6PR, ABCA2, PLPP1, SUCO, TPCN1, IKBIP, CDH15, SMPD1, ADAM17, F2R, TMEM132A, NEGR1, PCDHGC3, ATRN, THSD1, CD274, CACNA2D1, CALU, OGN, THBS3, NCSTN, TMEM200A, GFRA1, HS6ST2, PLBD2, TMEM131, SLC7A1, CD276, EFCAB14, MSLN, DCBLD2, CLDN12, ASPH, SIDT2, FGA, HEG1, SLCO4C1, FKBP7, ACTB, PRSS23, DAG1, FAS, PCYOX1, GPC3, PLOD2, IL10RB, PDGFRB, SLC2A4, SEMA3C, CLN5, CTSL, CNNM4, CPQ, AXL, LAMP1, SLC36A4, CDH3, LMF2, ERO1A, P4HTM, ADGRG2, MET, TGFB1, NUP210, UGT8, SHISA9, PLD3, ADRA2C, A4GALT, DNER, CTSV, OLFML3, MELTF

Column: oncotarget-08-13413-s012.xlsx-A-glycoprotein-449-Gene_names
Caption: were down-regulated at the protein expression level in NCI/ADR-RES cells compared with OVCAR8 cells (**Supplementary Table 11**)
Genes (440): PLA2G15, ABCC5, ITGA6, HSPG2, MCM6, TGFB1, MRTFB, PIEZO1, SLC1A5, ATRN, PLXNB2, PLOD1, TMEM245, TPBG, CD47, THBS1, EPHB2, MDH2, GHDC, TANC2, ITGAV, PLD3, SLC17A5, ULBP2, SLC7A1, RELL1, B3GLCT, CTSZ, TMEM87B, EGFR, CTSB, PKD1, LRPAP1, TMED9, GATD1, KIF18A, LPCAT4, MMP1, TEX264, MME, B3GALT6, ITGB1, NUP62, CD70, BPNT2, GPRC5A, IKBIP, UBAC2, NPC1, PFKP, VSIR, POFUT2, GRN, GYG1, TOR1B, CPD, GPAT4, SLC39A10, NCSTN, LRRC8C, DAG1, RABL6, CCDC47, TMX3, NOMO2, RHOB, ADGRG6, EXTL2, LAMP2, SLC44A2, ITM2B, YIPF6, PTK7, ATP5F1A, BLTP2, GLA, ASPH, PTPRA, ADAM15, GNS, MBOAT7, SLC9A1, GGT7, CLMP, LMF2, AKT2, PPIA, VWA8, ATP5F1B, ERBB3, CERS6, TMEM106B, FZD2, CNNM4, PSMB1, SLC39A6, LMAN2, NUP210, TMEM131, TOR1AIP1, ERLIN1, CNTNAP1, TM9SF3, SERPINH1, LGMN, GM2A, CD320, HNRNPK, MAN2B1, METAP2, CREG1, ATP1B3, MCAM, POGLUT3, ADAM10, HABP2, LAMA1, ADCY9, CTNNB1, NT5E, DNAJB11, KRT18, GALNT1, SLC1A4, SORT1, RBMX, MINPP1, GLT8D1, CDH2, ECE1, RPN1, INA, SEMA3C, LMAN2L, MIA3, RSPRY1, SLC9A6, SLC7A11, UCHL1, PODXL, QSOX2, MCM3, CALU, MSLN, CPVL, PROCR, SDC4, ATG9A, P4HA1, SLC6A8, KTN1, POFUT1, ITGA3, FSTL1, P4HA2, AKT3, TRHDE, SLC26A2, PLOD3, LAMC1, CTSD, HEXB, ENG, GANAB, SLC2A1, CTSC, SLC12A4, EXT2, SERPINE1, PTPRF, HSP90B1, TMEM263, SPCS3, SLC6A15, GLG1, P3H2, CD44, RCN1, MYORG, CCN2, GPR180, ECM1, MET, H2BC21, MAN2A1, UGGT1, FZD6, COL4A1, EXT1, HBEGF, NCLN, GFRA1, MELTF, TMEM214, EPHA2, PRSS21, TMEM209, PDGFRB, EZH2, ULBP3, CAPRIN1, NEU1, MATN2, SLC38A2, OGFOD3, SERPINB2, MGAT5, SSR1, ALG5, CTSL, TMEM41A, CD109, PLXNA1, POMT2, CDC50A, ITGA1, M6PR, STT3B, FKBP9, SPARC, LGALS3BP, CUTA, TMED10, APLP2, TST, TFRC, ABCD3, PTDSS2, STT3A, HSP90AB1, NUP54, SDC1, CHST12, NOTCH2, TTYH3, PPIB, ARSB, RCN3, C2orf69, GOLM1, GGH, POGLUT1, CASQ1, ALCAM, PLXNA3, LOXL2, FUCA1, IL6ST, POGLUT2, ATRAID, ERBB2, ADAM9, TOR1AIP2, SDF4, ABCB1, MGAT4B, ATP6V0A2, PSMA1, GPAA1, LAMB2, FN1, LAMP1, PPT1, SLC20A2, NUP214, TMTC3, CALR, NAGA, SCARB2, MAN1A2, STEAP3, TOR1A, GAA, ERGIC1, SUN2, ATP6AP1, AXL, KIRREL1, LY6K, SEMA4C, ITGA5, VIM, SLC5A6, PIGS, CRIM1, ERO1A, ERAP1, RHOA, NUP155, GNPTAB, PTPRS, DNM1L, SLC7A5, LPL, OS9, FKBP10, TOR2A, PLOD2, CEMIP2, MESD, RAC1, NUP153, SPTBN1, LAMB3, POMT1, COL1A1, MCM7, GUSB, PFKL, HS2ST1, MPZL1, FUCA2, GLB1, ABHD12, POMK, EPDR1, CLPTM1, TWSG1, P3H1, PLPP1, RPN2, HACD1, LAMA5, ITGB5, MOGS, BTN2A1, PSMA7, CHST14, EMC1, COLGALT1, P3H3, EFNB2, NUMA1, GPC4, SEMA7A, HMMR, LRRC8E, GBA1, SCPEP1, F3, ENPP4, EFNB1, GGCX, PRCP, GPC1, PCYOX1, LRP1, CANT1, NECTIN2, HLA-A, SP1, CWC27, NEO1, UGT8, SLC30A1, SIRPA, NUCB1, B4GALT5, ATP13A1, ANPEP, ADAM17, L1CAM, CLPTM1L, HM13, DSG2, SLC33A1, RAC2, BSG, BST2, OGT, IGF2R, KIAA2013, CNPY3, ATP1B1, HLA-C, ADRB2, ADAMTS1, SMPDL3B, AGRN, ABCC4, DKK1, GPHRA, PANX1, CNNM3, COL4A2, SLC4A7, APMAP, HLA-B, PSMA5, CDC42, SEMA3E, SEMA3D, MGAT2, MRC2, SEL1L, CRTAP, ALG11, GXYLT1, ACP2, SF3A3, PIGT, CD46, PNPLA2, PLBD2, LNPEP, CSPG4, PLAUR, UXS1, ICAM1, PFKM, PRSS23, HMGCR, WFS1, DPP7, SLC29A1, FKRP, NUP42, LRRC8A, TMED4, MBTPS1, DNAJC10, AGFG1, ERLEC1, PNPLA6, ADAMTSL4, B4GALT3, TFPI2, DNASE2, JUP, B4GAT1, SLC38A5, HACD2, AKT1, MTMR14, SERINC1, TMEM167A, ITGB4, TNFRSF6B, TECR, POFUT4

Column: oncotarget-08-13413-s012.xlsx-B-glycosyltransferases-70-Gene_names
Caption: were down-regulated at the protein expression level in NCI/ADR-RES cells compared with OVCAR8 cells (**Supplementary Table 11**)
Genes (69): B4GALT3, STT3B, EXT1, OGT, ALG8, POMT2, TGM2, EXTL2, PYGB, DAD1, POGLUT1, MGAT4B, RPN1, UGCG, EXT2, PARP2, GLT8D1, PPAT, NAMPT, CMAS, ALG2, AGL, PARP1, HPRT1, GALNT2, MGAT1, DPY19L1, GYS1, GALNT1, QTRT1, POFUT4, B4GALT5, QTRT2, GNPNAT1, B4GAT1, UGT8, DDOST, PYGL, POMT1, MGAT2, MGAT5, ALG11, B3GLCT, GFPT1, ALG5, GNPTAB, PARP4, DPM3, RPN2, GALNT7, GMPPB, POFUT1, ALG1, UMPS, B3GALT6, APRT, GBE1, UGGT1, STT3A, PARP12, GYG1, MTAP, PNP, QPRT, GXYLT1, POFUT2, FUT8, UPP1, COLGALT1

Column: oncotarget-08-13413-s013.xlsx-N-glycoproteome-Unnamed_2; oncotarget-08-13413-s006.xlsx-C-1312_SITES-Gene_names
Caption: ratios in protein expression level after filtering with at least two valid ratio values (**Supplementary Table 12**)
Genes (623): PLBD1, SLC39A6, SIDT2, CD55, ACTB, B4GALT3, MELTF, IL6ST, GNS, GGT7, ADGRL2, S1PR5, SLC2A1, IL36R, TSPAN31, ADCY9, TMEM248, IGF1R, ERBB3, ITGB4, FOLR1, LAMB3, ICAM5, SUCO, DSC3, GRIA2, S1PR3, POFUT2, LGMN, GPC1, NEU1, ATRN, LRP8, CELSR1, ADAM15, CLDND1, ITGA6, ATF6, PIEZO1, SLC46A1, NBL1, GRN, PANX1, C1orf159, SLCO4A1, TM9SF1, MGAT4B, SLC8B1, TFRC, EMC1, SEMA3D, SUMF2, GFRA1, ECM1, PACC1, ADAM9, FKBP10, CDH4, SEMA3F, SLC6A9, APMAP, EXTL2, PLBD2, LMAN2, CCDC80, FAT4, CTSL, C11orf24, ATP6V0A2, THBS3, EPHB3, SLC26A2, CEMIP2, POFUT4, SSR1, NECTIN1, GLB1, EMP1, ALG9, CLCN5, EPHB1, SIRPA, LY75, SLC4A7, SLC35A5, TPP1, P3H2, PPIB, CPVL, ERLIN2, ABCA2, EXT1, LPAR3, SV2A, CNTNAP1, TMEM181, ADAM19, MGAT5, MRC2, GPR161, GLA, RYK, CTSC, POMT2, TMEM245, DKK3, BTD, ABCC5, M6PR, CNNM2, MPZL1, MCOLN1, PLAU, CPD, LRRC8A, TMEM9, TMEM63A, IFNAR1, SORT1, ICOSLG, LAMA1, HSP90AB1, GLMP, EFNB1, SCAP, LTBR, SSR2, IL27RA, SLC36A4, F3, WNT5B, YIPF3, PON2, PTPRJ, GNPTG, COL6A2, S1PR1, NTN1, SLC9A7, PRCP, GPR107, IL1RAP, ADAM10, ENPP1, SUSD2, APLP2, HYAL2, ST3GAL4, PTTG1IP, EFNB3, EFCAB8, GDPD5, MINPP1, LNPEP, NOG, SLC6A17, PCDHGB4, PPT1, CDH2, SEMA3E, SGCE, TFPI2, NEGR1, PIGS, SCARA3, ROBO1, TOR1B, PCDH9, GLT8D1, GUSB, AXL, COL12A1, ABCC1, RNF149, PSAP, EFNA4, HLA-A, FLRT2, MERTK, FGFRL1, DSC2, CNNM3, BST1, TSPAN13, TPCN1, CRTAP, PTK7, SLC9A6, LTBP4, PLOD2, THBS1, SLC2A13, ITGA1, ITGB2, LIPA, POFUT3, IKBIP, NPC2, TMED9, CRIM1, PCDHA12, LRPAP1, CD59, SEMA4C, RPN2, IGSF8, ITGA4, COLGALT1, FKBP9, TMEM87B, FKRP, MFGE8, CD47, SLC7A1, TM2D1, ERVMER34-1, GGH, CD274, HGSNAT, JAM2, TM9SF3, SCARB1, ICAM1, HLA-DRB1, FUT4, TMEM87A, ITGA3, PTPRG, A4GALT, B3GNT2, CD63, FZD9, NID2, SLC1A5, TMEM179B, ANPEP, ANGPT1, CPQ, THSD1, IFNGR1, COL6A1, SEMA4D, CALU, EPHB2, BSG, NCSTN, ADORA1, ATP6V0A1, SLC6A6, DCBLD1, QSOX1, POGLUT2, TOR2A, TMEM132A, CLN5, OSMR, LAMC1, PLPP1, ICAM2, LMF2, PVR, NOP56, B4GALT6, CXADR, TMEM67, CREG1, BSCL2, ERO1B, HS2ST1, BCAM, MMP1, B4GAT1, FAM171A2, PRNP, BGN, PLD3, TMED4, NCLN, POGLUT3, PCDHA5, PLVAP, CTSA, ADGRG2, TNFRSF8, LY6K, MRGPRF, GGT1, CD151, ITGB1, TXNDC11, SLC12A9, CD40, SLC6A8, DNASE2, FAT1, SLITRK4, B3GALT6, ANTXR1, PLXNB2, GLG1, SHISA9, IL17RA, MCAM, SLCO4C1, LAYN, SERPINE2, NCR3LG1, CD46, CHST3, ST3GAL2, PCDH7, PGAP6, LRRC15, HRH1, CILP2, CHST7, PLOD1, KITLG, NDST2, PLXNA1, NECTIN3, LRP4, EPHB4, SCARF2, TTC17, OSTM1, STT3B, HPSE, TMUB1, LAMP2, EPCAM, RNF13, VSIG10, SPPL2B, PODXL, NEO1, LRP12, SLC11A2, SEMA7A, AMIGO1, MBTPS1, TGFBR2, PTPRM, CD58, CLDN12, EXT2, TSPAN9, FLT4, HEXA, CDH13, HLA-B, TOR1AIP2, P4HTM, SLC3A2, CACNA2D1, DAG1, LAMA5, NCAM2, CREB3L2, F2R, SORCS2, LDLR, ULBP2, PTPRF, ITGB8, FGFR3, IL7R, ANO6, CD44, TSPAN6, MST1R, SIAE, FKBP14, HSP90B1, MAN2B2, TXNDC15, CEACAM1, ITGA5, ALCAM, MILR1, ELFN2, MAN2B1, ACVR2A, HMGCR, SPRING1, PPT2, CPZ, LRP10, MET, CADM4, SEMA3C, CD276, MFAP5, BMPR2, ACP2, NPC1, PBXIP1, PTGFRN, NAGLU, MAN2A2, LAMP1, IGSF1, CTSB, CNNM4, SLCO3A1, PLXNA3, BPNT2, C19orf38, CLMP, HSPA13, TNFRSF1A, FUCA1, MAN2A1, L1CAM, PSG9, GPR176, ATG9A, STIM1, GALNT11, LAMB1, HS6ST2, TTYH3, SDK1, ITFG1, CHPF2, SERPINB7, PLXND1, TMEM106C, ITPR1, SYPL1, PRSS21, TGFB1, CADM1, SMPDL3B, CANT1, PLOD3, HEG1, PTPRK, SLC6A15, EPHA2, TPBG, ADAMTSL4, UGT8, BTN2A1, ARSB, VSIR, PCDHA6, LRRC8B, MSLN, CSPG5, NRP1, GOLM1, ENG, HLA-C, TWSG1, ATP1B1, ATP1B3, GOLM2, LAMP3, EOGT, HSPG2, ACVR2B, GPM6A, IGF2R, CHRDL1, SLC23A2, SIL1, TM2D3, TSPAN15, CD83, LRRC8E, TIMP1, CHST11, POGLUT1, ST6GALNAC4, ACTG1, NECTIN2, VASN, RTN4R, GALNS, ENPP4, FBN2, GAA, SLC43A3, SLIT2, IGFBP3, CNTN1, ITGA2, TMEM219, SEZ6L2, PEMT, GINM1, MICA, MICB, RCN1, NOTCH1, FUCA2, CSF2RA, ASAH1, EGFR, TSPAN4, SGCB, SLC44A2, SUMF1, GREM1, FSTL1, ASPH, FAS, BST2, ABCB1, ATP6V0E1, MYORG, EMP3, ENTPD7, CREB3, CHST12, IGDCC4, TMEM131, KIRREL1, FN1, ELFN1, CTSF, PTPRA, TMEM63C, DCBLD2, PCYOX1, EFNA5, FGFR1, GBA1, DPP7, NT5E, GPC3, PODXL2, CD82, SUN2, SLC22A5, LPL, FBN1, SEMA4B, CD109, RXYLT1, S1PR2, QSOX2, PLA2G15, EMB, AGRN, PNPLA6, CHST2, PLAUR, INSR, STIMATE, ECE1, FKBP7, LGALS3BP, POFUT1, CD70, SLC39A14, NAAA, TNC, SCARB2, EFCAB14, ADAM17, TOR4A, IGSF3, OGFOD3, STT3A, DSG2, SLC15A4, CTSV, ACVR1, GNPTAB, NAGA, CPM, LRP1, HLA-DQB1, SPPL2A, P2RX4, FAM174A, ATP6AP1, ERO1A, MIA3, ENTPD4, TFPI, WNT5A, JKAMP, CSPG4, ITGB5, CLPTM1L, PRSS23, ALPL, SEL1L3, LMBRD1, SLC1A4, P4HA1, ITGAV, SLC12A2, TYRO3, CDC50A, CLPTM1, CRELD2, LAMB2, ADGRG6, HYOU1, BMP1, APP, NUP210, GXYLT1, MME, CLU, TSPAN3, NOMO1, ABCA3, PLAT, ITGA7, ERBB2, PTPRS, RFNG, PRKCSH, DGCR2, SEL1L, CCDC126, SLC29A1, GPR39

Column: oncotarget-08-13413-s013.xlsx-208pro-570sites_normalization-Gene_names
Caption: ratios in protein expression level after filtering with at least two valid ratio values (**Supplementary Table 12**)
Genes (207): IGF2R, ICAM1, POMT2, HLA-B, LAMA1, NCSTN, ECM1, TPBG, PRKCSH, NAGA, B4GAT1, MME, SLC7A1, EXT2, SEMA3D, PLAUR, LRRC8A, EXT1, ACTG1, PTPRM, CRIM1, CLMP, CD63, SCARB2, TMEM131, PLXNA3, PSAP, HMGCR, CREG1, PLPP1, PTPRJ, CTSC, TGFB1, NEU1, POGLUT2, IGF1R, SLC6A15, CSPG4, ADCY9, IKBIP, DSG2, ENG, SLC44A2, MMP1, TTYH3, GNPTAB, PIEZO1, LRP1, ERO1A, HLA-A, MGAT5, CDC50A, APLP2, LAMP1, ARSB, ANPEP, TMUB1, ULBP2, GGT7, MAN2B1, ENPP4, LRPAP1, POGLUT1, PODXL, ALCAM, LAMA5, PPIB, TOR4A, TXNDC15, ADAMTSL4, P2RX4, SLC29A1, EPHB4, PANX1, PLXNB2, ITGA5, EFNB1, NPC1, TTC17, COL6A1, DPP7, SIL1, TSPAN9, LGMN, CD55, VSIR, PLOD1, EPCAM, PRCP, LAMB3, BST2, HSP90AB1, ADGRL2, ROBO1, RCN1, SEMA4C, BCAM, FUCA1, HSPA13, CD59, GLT8D1, DGCR2, LGALS3BP, L1CAM, ADGRG6, LIPA, MGAT4B, PTTG1IP, CTSL, MAN2A1, SLC6A6, QSOX2, SLC1A5, CRTAP, BPNT2, ATP1B1, GFRA1, LY6K, TSPAN6, MBTPS1, SLC3A2, GLA, SEMA3C, MYORG, CPD, FKBP10, LAMC1, GXYLT1, CTSA, CCDC80, PPT2, SPPL2A, ABCB1, PTPRS, NUP210, CPVL, IL6ST, PLOD2, SCARB1, MRC2, RNF149, CDH2, ITGA1, B4GALT3, CALU, HSP90B1, CD46, CD70, TM2D3, MET, PLXNA1, CNTNAP1, ATRN, TOR1AIP2, SLC39A6, FBN2, SEMA7A, ATP6AP1, ACTB, APP, CNNM4, NECTIN2, AGRN, POFUT1, MICB, HLA-C, LNPEP, GOLM1, HSPG2, GAA, B3GALT6, SORT1, ABCA3, ITGAV, STT3B, ATP6V0A2, DAG1, TMED9, POFUT4, TPP1, SIRPA, LAMP2, GGH, ATP1B3, CNNM3, PLOD3, GLB1, CD47, LAMB2, POGLUT3, PVR, NEO1, FKRP, SLC1A4, GPR107, EPHB2, ASAH1, SEL1L, SMPDL3B, MCAM, EFCAB14, ABCC5, ITGA3, LAMB1, CHST12, TFPI2, CLPTM1L
